Paper: PMC5519672
Gene lists read by software from the paper's tables and supplementary files (Rummagene). Names were converted to human gene symbols, whatever the organism studied; row order is not kept.

Column: 41598_2017_5694_MOESM1_ESM.docx-0-Gene
Caption: of genetic divergence Δ i for each single probe of the dataset (see Figure **S1**)  Supplementary Information
Genes (153): GLO1, ETNPPL, YIPF5, GML, DDR2, FOS, GSTM4, PLXNB1, SCGB3A1, STIM2, HLA-C, MAPK8IP1, RNASE3, CEBPZ, HLA-DRB3, UBQLN1, ZNF154, MDGA1, TERF1, ARMCX2, ASCC1, USP9Y, EZR, MPO, EDDM3A, KCNJ15, NDUFA6, ZNF496, FBXW4, MYOM2, ATP8B4, HTRA3, KDELR2, ZNF174, HCLS1, LRG1, CEACAM3, POLR2K, TIPARP, PPP2R5E, TNC, CEBPE, HBB, VAMP8, ALDH3A2, ATP9A, NBR1, RASGEF1B, ELL2, CYBA, KLF3, EML2, COX7A2L, FXYD5, S100A8, CTSG, SLC11A2, SBDS, UBE2H, COL9A3, MRPL4, CA6, SOFU1, FBXL17, POLE2, CACNG5, MKRN2, RPS26, TMEM258, PRPF19, CHN1, INHBA, FYN, FBXO9, SPACA1, RETN, WBP1L, AKT3, ERAP2, PSMB3, H1-3, BTBD8, GJD2, FYCO1, NME9, FANCC, ERGIC3, NCF4, SARNP, FOLR3, CENPK, PSME4, FBLN2, MYL5, PLGLB1, DDX3Y, NKAP, TNFSF15, ELP5, C18orf21, SDS, TREX1, LCN2, SRSF3, NLRP5, KLF12, HSPA1A, CPEB4, CAPG, TNFSF9, H4C6, TREML2, CREM, THRB, CHI3L2, PSPH, SLC38A1, COPS6, KAT2B, FOCAD, PDE4D, SEPTIN7, PAK2, ATF6B, ANXA3, SERPINB10, OSBP, MLLT3, ARIH1, HLA-DQA1, ZEB1, EML4, RHBDL2, MAP2, DEFA4, RPS4Y1, EXOSC5, PAGE5, SEMA3F, SLU7, LRRC3B, KCNJ4, ZNF331, GOSR2, VIPR1, KDM5D, TRADD, MYL4, RPL27A, SRSF1, SRA1, ARHGAP33, USP24

Column: 41598_2017_5694_MOESM1_ESM.docx-1-MZ_twins_1
Caption: of genetic divergence Δ i for each single probe of the dataset (see Figure **S1**)  Supplementary Information
Genes (96): USP9Y, ERAP2, SEMA3F, GJD2, FBXW4, ETNPPL, H1-3, YIPF5, DDR2, SOFU1, PRPF19, COX7A2L, HBB, NLRP5, TMEM258, ZNF154, ELL2, MDGA1, KCNJ4, MYOM2, BTBD8, CEACAM3, PLXNB1, NBR1, CYBA, GSTM4, SRA1, AKT3, ZEB1, FOCAD, GML, SCGB3A1, SRSF3, SARNP, KLF12, EDDM3A, UBQLN1, MAP2, FBXL17, HSPA1A, STIM2, NDUFA6, ELP5, TNC, INHBA, CAPG, RETN, POLE2, COL9A3, ATP9A, RPS4Y1, HLA-C, HTRA3, SRSF1, MYL4, CTSG, SDS, FYCO1, TREX1, SLC11A2, HLA-DQA1, DDX3Y, TRADD, PSME4, CACNG5, POLR2K, ALDH3A2, KDM5D, PAK2, THRB, FBXO9, HLA-DRB3, TNFSF15, ZNF496, ATP8B4, MAPK8IP1, EML4, RHBDL2, MYL5, ANXA3, LRG1, RNASE3, EZR, MLLT3, VAMP8, ERGIC3, HCLS1, CHI3L2, CEBPZ, RPL27A, CREM, MRPL4, PSMB3, CHN1, EXOSC5, PSPH

Column: 41598_2017_5694_MOESM1_ESM.docx-1-Agegroup_1_1
Caption: of genetic divergence Δ i for each single probe of the dataset (see Figure **S1**)  Supplementary Information
Genes (58): EZR, UBQLN1, PLXNB1, MYL4, DDR2, DDX3Y, PSMB3, SRA1, EML4, KCNJ4, SEMA3F, ALDH3A2, TRADD, CHI3L2, RETN, RPL27A, TREX1, MYOM2, TMEM258, THRB, GSTM4, FOCAD, NDUFA6, SRSF3, FYCO1, VAMP8, POLE2, COL9A3, HBB, PSME4, CEACAM3, CHN1, MDGA1, MAPK8IP1, TNC, INHBA, MYL5, SCGB3A1, ELL2, HTRA3, CTSG, MLLT3, ERAP2, COX7A2L, ATP9A, ANXA3, KLF12, CAPG, SRSF1, HCLS1, HLA-C, AKT3, BTBD8, PSPH, ATP8B4, STIM2, MRPL4, GML

Column: 41598_2017_5694_MOESM1_ESM.docx-1-Agegroup_2_1
Caption: of genetic divergence Δ i for each single probe of the dataset (see Figure **S1**)  Supplementary Information
Genes (82): PLXNB1, ERGIC3, EXOSC5, KDM5D, RETN, FOCAD, TMEM116, ARB2A, SRSF3, RPS4Y1, GSTM4, DDX3Y, YIPF5, RAF1, MDGA1, MLLT3, HLA-C, THRB, FAM91A1, POLR2K, SDS, CCDC97, SARNP, NBR1, MYOM2, TMEM222, UBQLN1, USP9Y, CYBA, CAPG, PAK2, EXOSC3, FYCO1, CXorf38, CHI3L2, TRADD, TMEM50A, EML4, ZNF496, TCEAL8, HLA-DRB5, COX7A2L, CEBPZ, TMEM258, STIM2, PSMB3, ATP8B4, VAMP8, MYL5, SCGB3A1, EZR, RLIG1, RPUSD3, HSPA1A, H1-3, SLC11A2, ELL2, TNFSF15, ERAP2, CTSG, ALDH3A2, GNG7, FBXW4, SIRAL2, ESYT2, LRG1, POLE2, PSME4, HBB, MAPK8IP1, HCLS1, SRSF1, NDUFA6, NFATC2IP, RPL27A, ATMIN, CLHC1, PRR15L, TRMT10A, CREM, PSPH, PRPF19

Column: 41598_2017_5694_MOESM1_ESM.docx-1-Muscle_1
Caption: of genetic divergence Δ i for each single probe of the dataset (see Figure **S1**)  Supplementary Information
Genes (80): MYL4, KLF12, MYOM2, ALDH3A2, CREM, HLA-C, BTBD8, ZNF496, CEACAM3, THRB, PLXNB1, TNC, ETNPPL, COL9A3, HTRA3, RETN, CHI3L2, PSME4, MRPL4, AKT3, MAP2, COX7A2L, STIM2, HLA-DQA1, SDS, RNASE3, SRSF1, GSTM4, CHN1, POLE2, SRA1, EML4, FOCAD, RPL27A, SLC11A2, GML, CAPG, KCNJ4, FBXO9, EZR, SRSF3, UBQLN1, TNFSF15, SCGB3A1, ATP9A, MDGA1, PSPH, PSMB3, INHBA, TMEM258, SARNP, SEMA3F, NDUFA6, HSPA1A, ERAP2, MAPK8IP1, SOFU1, CACNG5, H1-3, HCLS1, PAK2, TRADD, USP9Y, TREX1, VAMP8, DDR2, ELL2, ZNF154, FYCO1, CTSG, HBB, ATP8B4, RHBDL2, EDDM3A, MLLT3, CYBA, ANXA3, DDX3Y, MYL5, POLR2K

Column: 41598_2017_5694_MOESM1_ESM.docx-2-Symbol
Caption: of genetic divergence Δ i for each single probe of the dataset (see Figure **S1**)  Supplementary Information
Genes (413): ITPKB, RDH11, ATF2, CRY1, DUSP4, ALDH3B1, IRF3, CSNK1E, PLXNB1, FOS, NUCLEOLIN, ENPEP, ID2, HIF1A, HAL, CD3E, FRAT2, CTSS, VIPR1, LEPR, SRF, PRKCQ, ALDH3A2, PDE8A, DRD4, VAMP2, UBE2L3, FCGR1A, APBB1, NUDT2, PECAM1, IL23A, CTNNBIP1, CMAS, RFNG, ANAPC11, AMPD3, RAB23, CPT2, CCNE1, GABARAPL1, KAT6B, CNGA4, FUT8, CFL1, WAS, NEFH, HK2, ARHGEF2, YWHAH, ACP5, RDX, MAPK3, NFATC3, LIF, PCCA, IFNAR1, HSPA1B, UBE2D3, TNFRSF21, SMURF1, LAMB1, ADCY4, TAS2R14, CA9, PLCG1, S1PR4, ASNS, HLA-DPB1, APLNR, CXCL16, TAF9, MYL5, CD24, ADA, PARVG, MAP3K12, PSMA5, S1PR3, NLN, ACACB, HLA-C, TAF6L, HARS2, CDC42, TRIP12, DUSP1, PLXNC1, NUDT5, RPL14, PGAM2, PPA2, DHCR24, NCF4, CTPS1, FGF20, AMHR2, IRF5, HAAO, ICAM2, CYFIP2, CAV2, DHDH, RRAS, BTD, CCR3, TNC, EPHA2, PRKAG2, PDE4B, HK1, KLK3, NLGN3, CSNK1A1, TRPV1, TAF1, ADCYAP1R1, PPM1A, GTF2B, WASF2, COX5A, GOSR1, GNMT, SUCLA2, ECH1, CTBP2, MTMR1, ATP6V1B1, NEU3, ENDOG, FLOT2, CASP6, DGKD, ABLIM2, DHRS1, NAGLU, GSTM1, GSTM4, MGST1, DUSP7, UBE2H, GADD45B, TFG, NOTCH2, ACTG1, RPS26, ITGB1, ACOX3, UBE2R2, AREG, CDK5, ADK, UBE2I, GOSR2, PTPN1, SYNJ2, STX16, ALG1, TRADD, PPP1R3A, DAAM1, ACP1, SDS, MAN1A1, NEFL, MAN1B1, TNFSF9, LAMTOR3, PNLIPRP1, MEF2C, TLR1, TLN2, UBE2D2, PSMA3, CCND3, RPL27A, PRKAR2A, HCLS1, RAC1, EI24, FLT4, HSPA1A, ANPEP, PYGL, PGK1, COMT, CD34, GNAI3, BST1, HSPA8, HACL2, UBE2J2, NR4A2, SIAH1, RAB13, DLD, MSN, ATP5PO, IQGAP1, HLA-DRB3, FUT7, E2F2, PIK3R1, COX4I1, PTPN11, GRM1, WARS2, DNMT3A, POLR2E, PSMD12, ATP5PF, CYP2J2, GSN, CTSG, PDE6D, RPS23, PRKAR1A, PYCR1, DUSP10, SEMA3F, PTGDR, WWP1, BMPR1A, CDKN2D, INPP4B, HLA-DQA1, GJB3, SLC25A4, C2, SNAP29, MCM4, RPS6KB1, AFDN, FBP1, CHIT1, LIPC, CREB3L2, DHRS4, PTGS2, STK4, RBL1, NOTCH1, CLTB, NR3C1, PRKX, VAMP8, PSMB3, P2RX4, PMVK, HLA-F, IDI1, POLR1H, ACOX2, HSPA1L, CD28, CEBPA, PIK3R3, TNFRSF10B, POLR1B, CREB5, HADHA, MCM6, KHK, CSNK1D, CACNG5, LAP3, PAX6, CYC1, CR2, DTX2, VDAC2, FGF8, POLD3, CBL, RPL30, MAP3K10, COX7B, POMC, DHH, ALAS1, ICA1, BET1L, MAPK8IP1, ULBP1, KAT2B, SDHB, LMNA, BCAT1, CD99, AGL, FDFT1, FGF6, PHKG2, SESN3, AIRE, PTAFR, WASL, CSNK2A2, CXCR2, TNR, CSF3R, FLNA, ALCAM, NFKBIA, TNFSF8, ODC1, IVD, HLA-DRA, PMAIP1, MGAM, ALDH5A1, COL4A2, ADIPOR2, RERE, CACNG6, NDUFV2, NCOR1, NGFR, ACAD9, POLI, DTYMK, UMPS, CPT1B, POLE2, TXK, PDHA1, NFYA, CDA, ALPL, NDUFV1, NCF1, AKT3, FYN, GLO1, INHBA, ZFYVE16, EFNA3, PDE4D, GADD45A, MPO, EFNA5, GPR63, ACTB, HCRTR1, NFYC, NDUFA6, HLA-DPA1, UQCRC2, B3GNT7, PSMB5, PPP2CB, MDH2, SRPRA, MAD2L2, RAD54B, GRHPR, B4GALT1, ID1, INSRR, TMSB4X, NDUFA3, IMPA2, MSH2, BCL10, HLA-G, GRAP2, PARD6G, GMPPA, B4GALT5, CD7, HES1, BRAF, CCR7, VNN2, PPP1R3B, CFL2, POLR2K, RPS28, IMPDH2, FBXO2, ABL2, NCK2, CYBA, PTK2B, IRAK4, CD3G, ULBP2, UROD, SUFU, NCKAP1, GSS, GSTT1, EPB41, THRB, CDK4, UBE2N, CCNG1, CA6, MGAT4A, RASGRP2, ARPC1B, ATP6V1B2, PIK3R4, CDC23, OGT, ARPC5, UBE2C, NMNAT1, FPR2, NOG, MAOA, CA4, ARPC2
